Gene lists read by software from the paper's tables and supplementary files (Rummagene). Names were converted to human gene symbols, whatever the organism studied; row order is not kept.

Genes (98): ADRB1 NR1H2 ADRB3 HCAR2 HRH2 ADRA1A AVPR2 CHRM4 NR1I2 OPRK1 GABBR1 PGR ADRA2C SLC29A1 HRH3 PDE4A NPY2R ADRA2B HTR1A PTGS1 CACNA1C KDR GABRA1 DRD5 BDKRB1 HTR5A AR ADORA3 ADORA1 AGTR1 EDNRB HRH1 CHRM2 CCKBR EGFR MAOA ACHE CRHR1 OPRM1 AVPR1A NR1H4 TBXA2R DRD4 CRHR2 PPARA EDNRA GHSR SLC6A3 ESR2 SLC6A2 MLNR KCNH2 SCN5A CCKAR NTSR1 GCGR MC4R HTR6 NR3C1 DRD2 OPRD1 ESR1 ABCB11 CHRM1 PTGS2 NR1I3 ADORA2A NR1H3 ADRB2 PDE3A ADRA2A HTR7 RARG PPARG SLC6A4 RARA CNR1 HTR3A TACR1 RARB NPY1R CHRNA4 DRD1 MC3R BDKRB2 AGTR2 ERBB2 HTR2C GIPR CHRM3 CHRM5 PDE6A F2 TACR2 HTR2B PDE4D HTR2A DRD3
Column: 41467_2023_40064_MOESM4_ESM.xlsx-S_Data_3-Unnamed_9
Caption: To interpret these results in the context of marketed drug safety profiles, we tested **1**  Supplementary Data 1-15

Genes (101): BDKRB1 CACNA1B TACR1 HTR2B MC4R MAOA NR1I2 F2 GABRA1 CHRM2 BDKRB2 ADRA1A OPRD1 MC3R TACR2 SLC29A1 AGTR1 SLC18A2 NPY1R RARG NR1H3 GRIN1 AGTR2 CNR1 DRD1 EGFR GABBR1 NTSR1 CRHR2 SLC6A4 KDR RARB PGR OPRK1 ADORA2A NR3C1 HTR1A HRH2 HRH1 ADORA1 NR1H2 KCNH2 PDE4D CRHR1 HRH3 PDE4A HTR7 PDE3A CHRM1 ACHE CACNA1C GCGR ADRA2B HTR2C SLC6A2 PPARA AVPR1A PTGS2 ADORA3 HTR2A MLNR CHRM3 ADRB1 CHRM4 HTR3A CHRNA4 SCN5A AVPR2 PPARG ADRA2C ADRB2 HTR5A PDE6A GIPR ADRB3 ADRA2A TBXA2R OPRM1 GHSR RARA AR PTGS1 CCKAR HCAR2 NPY2R DRD5 HTR6 CHRM5 SLC6A3 DRD4 ABCB11 ERBB2 CCKBR EDNRA ESR2 NR1H4 ESR1 NR1I3 DRD2 EDNRB DRD3
Column: 41467_2023_40064_MOESM4_ESM.xlsx-S_Data_3-Unnamed_13
Caption: To interpret these results in the context of marketed drug safety profiles, we tested **1**  Supplementary Data 1-15

Genes (60): PTGS2 ADORA1 ADRA1A CHRM2 TACR2 SLC6A3 HTR2C CHRM5 GABRA1 AGTR2 HTR7 PTGS1 AGTR1 HRH1 CACNA1C EDNRA HRH3 ADRB2 PDE4D SLC6A4 AR HTR2B PPARG NR3C1 SLC6A2 GRIN1 ADRA2B GHSR ADRA2A ADRA2C EDNRB ADORA3 BDKRB2 CHRM1 OPRK1 CHRM3 MAOA DRD1 KCNH2 CNR1 OPRD1 SCN5A CHRM4 OPRM1 CHRNA4 BDKRB1 NPY1R PDE3A HTR3A HTR2A HTR1A HRH2 CCKAR ADRB1 ACHE TBXA2R ADORA2A TACR1 AVPR1A DRD2
Column: 41467_2023_40064_MOESM4_ESM.xlsx-S_Data_6-Supplementary_Data_6_Significance_analysis_of_literature_reported_target_vs_adverse_event_relationships_; 41467_2023_40064_MOESM4_ESM.xlsx-S_Data_12-Supplementary_Data_12_Literature-reported_target_vs_AE_associations_from_3_reviews_and_annotation_with_MedDRA_terminology; 41467_2023_40064_MOESM6_ESM.xlsx-fig3b_data-EntrezGeneSymbol_NSPD_
Caption: To interpret these results in the context of marketed drug safety profiles, we tested **1**  Supplementary Data 1-15

Genes (51): ADRB2 DRD2 OPRD1 NR3C1 CNR1 GABRA1 ACHE HTR2C SLC6A3 CHRM4 OPRM1 ADRA2A DRD1 HRH2 PTGS2 HRH3 DRD4 SCN5A ADRB1 ADRA1A DRD3 KDR CHRM2 MC4R SLC6A2 KCNH2 TBXA2R HTR2A NR1I2 HTR6 PTGS1 ADORA3 MC3R SLC6A4 PGR HTR7 CHRM3 HTR2B CHRM1 ADRA2C AR HTR1A OPRK1 CHRNA4 ESR1 HRH1 AGTR1 CHRM5 ADRA2B HTR3A MLNR
Column: 41467_2023_40064_MOESM4_ESM.xlsx-S_Data_7-Unnamed_7
Caption: To interpret these results in the context of marketed drug safety profiles, we tested **1**  Supplementary Data 1-15

Genes (23): CHRM3 HRH2 PTGS2 CHRM1 SLC6A3 OPRM1 ADRA1A OPRK1 KCNH2 ADRB2 DRD1 PTGS1 SLC6A2 DRD2 HTR2A HTR2B CHRM2 SLC6A4 ADRA2B HRH1 AR HTR1A NR3C1
Column: 41467_2023_40064_MOESM4_ESM.xlsx-S_Data_8-Unnamed_10; 41467_2023_40064_MOESM4_ESM.xlsx-S_Data_9-Unnamed_4; 41467_2023_40064_MOESM6_ESM.xlsx-fig5_data-EntrezGeneSymbol_NSPD_
Caption: To interpret these results in the context of marketed drug safety profiles, we tested **1**  Supplementary Data 1-15

Genes (26): GRIN1 ADRA1A SCN5A ACHE ALDH5A1 EGFR AR SLC18A2 KCNH2 OPRM1 HTR2A CACNA1C CNR1 DRD2 GABRA1 KDR HRH2 MAOA SLC6A4 HRH1 PGR NR3C2 HTR3A CHRM1 ESR1 ADRB2
Column: 41467_2023_40064_MOESM4_ESM.xlsx-S_Data_8-Unnamed_24; 41467_2023_40064_MOESM4_ESM.xlsx-S_Data_9-Unnamed_2
Caption: To interpret these results in the context of marketed drug safety profiles, we tested **1**  Supplementary Data 1-15

Genes (55): ACHE ADORA3 SCN5A ADRB2 HRH3 ADORA2A DRD1 CHRM3 AR MAOA GABRA1 DRD2 CHRM2 ADRB1 EDNRA NPY1R HRH2 PTGS2 KCNH2 HTR7 TACR1 SLC6A2 ADRA1A NR3C1 CHRM4 CCKAR ADRA2B AVPR1A CNR1 PDE3A HTR3A HTR2B HTR2A BDKRB2 GRIN1 SLC6A4 HRH1 AGTR1 GHSR ADORA1 CHRM1 PDE4D SLC6A3 ADRA2A OPRK1 TBXA2R HTR1A PPARG HTR2C CHRNA4 CACNA1C ADRA2C PTGS1 OPRM1 OPRD1
Column: 41467_2023_40064_MOESM4_ESM.xlsx-S_Data_14-Unnamed_1
Caption: To interpret these results in the context of marketed drug safety profiles, we tested **1**  Supplementary Data 1-15

Genes (53): AGTR1 MAOA HTR7 EDNRA CHRNA4 BDKRB1 SCN5A SLC6A2 TACR1 AVPR1A PDE4D TBXA2R ADRA2C PPARG OPRK1 HTR2B HRH1 HTR1A HTR3A HTR2A DRD2 PTGS2 AGTR2 ADORA3 ADORA1 ADORA2A CNR1 CHRM2 ADRB2 SLC6A3 OPRD1 CHRM5 CCKAR NR3C1 SLC6A4 OPRM1 HTR2C GABRA1 DRD1 BDKRB2 GRIN1 PTGS1 ADRA2B TACR2 PDE3A ADRB1 HRH3 HRH2 ADRA2A CACNA1C ADRA1A AR EDNRB
Column: 41467_2023_Article_40064.pdf-1-CHRM3

Genes (11): CHRM2 HTR2C ESR1 ADRB1 KDR ADRA2C HTR2A PTGS1 ADRA2A GABRA1 KCNH2
Column: 41467_2023_Article_40064.pdf-3-PTGS2

Genes (15): AR ADRB1 CHRM3 DRD1 CNR1 ADRB2 ADRA2B AGTR1 CHRM2 CHRM4 CHRM1 ADRA2A ACHE ADRA1A CACNA1C
Column: 41467_2023_40064_MOESM1_ESM.pdf-0-Target
Caption: We labeled as potentially physiological all off-target activities with a margin of **1**  Supplementary Information

Genes (16): HTR3A GABRA1 HTR2A HTR1A KCNH2 HRH1 HTR2C OPRM1 NR3C1 OPRK1 OPRD1 PTGS1 DRD2 HRH3 HRH2 HTR2B
Column: 41467_2023_40064_MOESM1_ESM.pdf-1-DRD1
Caption: We labeled as potentially physiological all off-target activities with a margin of **1**  Supplementary Information

Genes (37): ADRA2B KCNH2 HTR2B NR1I2 GABRA1 ADRB2 KDR HTR1A HRH1 TBXA2R ADRA2C OPRM1 CHRM2 PGR DRD4 HTR3A SLC6A4 DRD3 PTGS1 ADORA3 HRH3 NR3C1 ADRA2A MLNR ESR1 DRD1 SLC6A2 AR ADRA1A HTR2C HTR2A CHRM1 CHRM3 OPRK1 ADRB1 DRD2 PTGS2
Column: 41467_2023_40064_MOESM6_ESM.xlsx-fig4_data-Fig_4F

Genes (15): DRD3 SLC6A2 HRH1 KCNH2 HTR2A CHRM2 ADRA2B SLC6A4 HTR1A DRD1 DRD2 ADRA2A HTR2C ADRA2C ADRA1A
Column: 41467_2023_40064_MOESM6_ESM.xlsx-fig4d_data-EntrezGeneSymbol_NSPD_

Paper: PMC10356841
